Source: Rummagene, which extracts columns of genes from supplementary tables. Genes are given as human symbols even where the study used another organism, and not in the table's order.

Genes (89): ACAA2, AGT, AK1, AKAP7, ANXA2, APBA2, APCDD1, ARMCX3, ASGR2, BEX1, BEX3, BMP2, CAMK2D, CD36, CES1, CFD, CGNL1, CKAP4, CLEC11A, CPLANE1, CPNE8, DAPK1, DTNA, ELANE, ERG, EXT1, FAM135B, FERMT1, GAS2L3, GBP4, H1-3, HLA-B, HNMT, HOXA9, IGF2BP2, IL13RA1, IRF8, KCND2, KLHL29, LAMP5, LHX2, LILRB4, LMF1, MAP1LC3A, MEF2C, MEIS1, MGMT, MKX, MLXIPL, MRAS, MT1E, NAV3, NCAM1, NPY1R, ODAD2, PIMREG, PON2, PPDPF, PPFIA2, PRDX2, PRICKLE1, PSD3, PSMD5, PTPRN2, RIMKLB, RNF217, SASH1, SDK1, SERPINB6, SGCZ, SHANK1, SLC35F1, SLITRK5, SPATA6, STARD13, TCAF1, TIMP3, TMEM121B, TNS3, TRHDE, TTC28, TUB, UNCX, VIT, WDR49, XAF1, ZNF141, ZNF358, ZNF486
Column: media-1.xlsx-TableS6_HL60_preexp_ctrl_upreg-CLSTN2

Genes (57): ACAA2, AK1, ANXA2, APBA2, ASGR2, BEX1, BEX3, BMP2, CAMK2D, CD36, CES1, CFD, CKAP4, CLEC11A, CPLANE1, CPNE8, DAPK1, DTNA, ELANE, EXT1, H1-3, HLA-B, HNMT, HOXA9, IGF2BP2, IRF8, KCND2, KLHL29, LAMP5, LHX2, MAP1LC3A, MEF2C, MEIS1, MGMT, MKX, MRAS, NAV3, NCAM1, PON2, PPDPF, PPFIA2, PRDX2, PRICKLE1, PSD3, PTPRN2, SASH1, SDK1, SERPINB6, SGCZ, SLC35F1, SPATA6, STARD13, TNS3, TRHDE, TTC28, UNCX, WDR49
Column: media-1.xlsx-TableS8_Pre_resistant_sig-CLSTN2

Genes (9): ANXA2, CRIP1, DOCK10, ITSN1, MYL6, PSD3, S100A11, S100A4, VIM
Column: media-1.xlsx-TableS9_F1mod1_HL60mod2_overlap-Gene

Genes (31): APRT, CAPG, CDC50A, COX6C, CST3, EIF5A, ELOC, FCER1G, FTH1, GABARAP, GUK1, IFI16, MAP1LC3A, MYL6, PSMB8, PSMB9, PSME1, PSME2, RHOC, RNASEK, S100A10, S100A11, SELENOW, SERF2, SUB1, TMEM167A, TPR, UBE2V2, UQCRB, VPS28, ZNF706
Column: media-1.xlsx-TableS10_F6m1_HL60m2_overlap-Gene

Paper: PMC11908168
